Source: Rummagene, which extracts columns of genes from supplementary tables. Genes are given as human symbols even where the study used another organism, and not in the table's order.

Genes (18): ACTB, BIRC3, C3, CXCL1, CXCL10, CXCL11, CXCL3, CXCL5, CXCL8, GAPDH, IFNGR1, IL32, LTB, SAA1, SAA2, TNFAIP3, TNFRSF14, TNFRSF1B
Column: Table_1.docx-0-Human_primers
Caption: Plus (Solis BioDyne, Tartu, Estonia). Sequences of primers used for qPCR are listed in **Supplementary Table S1**  Click here for additional data file

Paper: PMC9421144
